Gene lists read by software from the paper's tables and supplementary files (Rummagene). Names were converted to human gene symbols, whatever the organism studied; row order is not kept.

Genes (6): A2M FTH1 GPX4 HAMP HP NCOA4
Column: 13048_2024_Article_1562.nxml-Table_1-Gene

Paper: PMC11889770
